Paper: PMC7509150
Gene lists read by software from the paper's tables and supplementary files (Rummagene). Names were converted to human gene symbols, whatever the organism studied; row order is not kept.

Column: fimmu-11-01717.nxml--Gene_name
Caption: PHSML group (Figure 1B). Compared with the NML group, 32 genes were up-regulated and **5**  Differentially expressed genes in PHSML compared to NMLSLC7A2BIRC3HERPUD1MSMO1PTGS2NFKB2PPP1R15AICAM1XBP1NFKBIASLC7A5RELBCCL2VEGFATNFAIP3ATF4CHAC1LDLRGDF15ZSWIM4MYCPMAIP1ITPRIPPLPP3ATF3CXCL1DDIT4CXCL8JUNBC8orf4TNFSF15MAFFUBALD2MT-ND6MT-ND5MT-RNR1RPL9P7
Genes (35): ATF3, ATF4, BIRC3, CCL2, CHAC1, CXCL1, CXCL8, DDIT4, GDF15, HERPUD1, ICAM1, ITPRIP, JUNB, LDLR, MAFF, MSMO1, MT-ND5, MT-ND6, MYC, NFKB2, NFKBIA, PLPP3, PMAIP1, PPP1R15A, PTGS2, RELB, SLC7A2, SLC7A5, TCIM, TNFAIP3, TNFSF15, UBALD2, VEGFA, XBP1, ZSWIM4

Column: fimmu-11-01717.nxml--Gene_ID
Genes (33): ATF3, ATF4, BIRC3, CCL2, CHAC1, CXCL1, CXCL8, DDIT4, GDF15, HERPUD1, ICAM1, ITPRIP, JUNB, LDLR, MAFF, MSMO1, MYC, NFKB2, NFKBIA, PLPP3, PMAIP1, PPP1R15A, PTGS2, RELB, SLC7A2, SLC7A5, TCIM, TNFAIP3, TNFSF15, UBALD2, VEGFA, XBP1, ZSWIM4
